Paper: PMC10513107
Source: Rummagene, which extracts columns of genes from supplementary tables. Genes are given as human symbols even where the study used another organism, and not in the table's order.

Column: fimmu-14-1243220.nxml--Gene
Caption: CD14 (21), and we summarized a variety of unique markers for human BMSCs in **Table 1**  Positive and negative markers of human bone marrow mesenchymal stem cellsENSG00000150093ENSG00000026508ENSG00000115232ENSG00000161638ENSG00000138448ENSG00000090339ENSG00000072274ENSG00000135318ENSG00000154096ENSG00000106991ENSG00000067182ENSG00000028137ENSG00000076706ENSG00000170017ENSG00000064300ENSG00000077238ENSG00000091409ENSG00000213949ENSG00000164171ENSG00000005884ENSG00000116815ENSG00000259207ENSG00000091972ENSG00000108622ENSG00000132470ENSG00000140443ENSG00000134853ENSG00000113721ENSG00000128567ENSG00000176887ENSG00000183778ENSG00000169908ENSG00000135454ENSG00000162551ENSG00000157350ENSG00000166825ENSG00000162692ENSG00000149294ENSG00000128052ENSG00000163938ENSG00000099250ENSG00000110651ENSG00000134352ENSG00000099994ENSG00000173546ENSG00000132688ENSG00000005844ENSG00000169896ENSG00000170458ENSG00000177455ENSG00000261371ENSG00000174059ENSG00000081237ENSG00000157404ENSG00000105369
Genes (40): ALCAM, ANPEP, CD14, CD19, CD200, CD34, CD44, CD58, CD79A, CD81, CSPG4, ICAM1, ICAM2, IGF1R, IL4R, IL6ST, ITGA1, ITGA5, ITGA6, ITGAV, ITGB1, ITGB3, ITGB4, KDR, KIT, MCAM, NCAM1, NGFR, NRP1, NT5E, PECAM1, PODXL, PTPRC, SOX11, TFRC, THY1, TM4SF1, TNFRSF1A, TNFRSF1B, VCAM1

Column: fimmu-14-1243220.nxml--Gene_Symbol; fimmu-14-1243220.nxml--ENSG
Genes (55): ALCAM, ALPL, ANPEP, B3GALT5, B4GALNT1, CD14, CD19, CD200, CD34, CD44, CD58, CD79A, CD81, CSPG4, ENG, GNL3, ICAM1, ICAM2, IGF1R, IL4R, IL6ST, ITGA1, ITGA2, ITGA3, ITGA4, ITGA5, ITGA6, ITGAL, ITGAM, ITGAV, ITGB1, ITGB3, ITGB4, KDR, KIT, MCAM, NCAM1, NES, NGFR, NRP1, NT5E, PDGFRA, PDGFRB, PECAM1, PODXL, PTPRC, SOX11, ST3GAL2, SUSD2, TFRC, THY1, TM4SF1, TNFRSF1A, TNFRSF1B, VCAM1
